Gene lists read by software from the paper's tables and supplementary files (Rummagene). Names were converted to human gene symbols, whatever the organism studied; row order is not kept.

Genes (5): FABP4 FAS LIPE LPL SLC27A1
Column: animals-12-02944.nxml--Genes
Caption: samples were measured in duplicate. The primers were designed using the Oligo 6.0 software (**Table 1**)  Primers used for real-time quantitative PCRACCReverseFASHSLLPLFATP1FABP4β-actin

Paper: PMC9654241
